Gene lists read by software from the paper's tables and supplementary files (Rummagene). Names were converted to human gene symbols, whatever the organism studied; row order is not kept.

Genes (8): BDNF GDNF GHRL HGF INS LEP PYY VEGFA
Column: nihms553814.nxml--Abbreviation
Caption: immunoreactivity to pro-inflammatory cytokines, chemokines, growth factors, and insulin-related gut hormones (Millipore or Bio-Rad; **Table 1**)  Trophic factors and cytokines probed in alzheimer brain, ventricular fluid and cerebrospinal fluid samplesb–FGFβ–NGFBDNFGIP-1GHRLGDNFGLP-1HGFINSLEPPPPYYPDGF-AAVEGF

Paper: PMC4096626
